Gene lists read by software from the paper's tables and supplementary files (Rummagene). Names were converted to human gene symbols, whatever the organism studied; row order is not kept.

Genes (199): BARX2 LIMCH1 DHCR24 ST3GAL4 TMPRSS2 GPRC5A GNA15 ARHGAP40 TMEM45B TC2N PGM2 CISH MYO5B RHOV EEIG1 ZG16B FNBP1 TMC4 SERPINB4 NCEH1 FDCSP BICDL2 LTF ANKRD30A PODXL PIP KYNU KRT80 ERBB3 AP1M2 DNAJC12 NECTIN4 USP43 UBD MUC1 SCGB2A1 SELENBP1 NCCRP1 GSTK1 RBM47 ANKRD36C CLDN1 KRT23 EMP1 SLC2A10 SPATA13 EHF NOTCH3 CRABP2 RASEF IDH2 SNX10 TCIRG1 SLC34A2 CCL22 SLC44A2 EEF1A2 LRRC26 WFDC2 MUCL1 ARHGDIB TMC5 MLPH HCAR2 LCN2 TFCP2L1 SEMA3E RAB27B TCIM TTC9 TP53INP2 SRD5A3 SLC52A3 RNF223 PI3 QSOX1 KLHDC7B KRT19 MS4A7 PKIB RAB11FIP1 IGFL1 SYT7 RGS1 S100A6 AZGP1 PRLR CGN TNFSF10 TBC1D8 EXPH5 CEACAM6 S100A8 SCCPDH BIK SECTM1 GCNT2 CCL28 PLAAT4 HLA-DRA CCND1 PIGR PIK3R3 TSPAN15 S100A9 BATF MYBPC1 FXYD5 TNFRSF11B SQOR MGAM2 GJC3 MGP SYTL2 EGF FBP1 CLDN4 MISP REEP6 SLC28A3 BBC3 SLC44A4 ELAPOR1 AGAP1 ARHGEF38 TMEM256 SULT2B1 ARL6IP5 SCGB2A2 CD47 KRT81 GATA6 PDZK1IP1 ATP8B1 TLR2 TMC6 TMPRSS13 PLPP2 MMP7 IL1RN MYO5C BCL2A1 GRHL1 FXYD3 INHBB BSPRY ALDH1A3 RHPN2 SLPI PLEKHS1 DTNA DAPP1 KRT18 COXFA4L3 KRT15 TGM2 MAGEC1 CSF3R OLFM4 GABRP RND1 CYBA ARHGAP30 SEMA4B PCDH1 MACC1 FARP1 SMIM14 AGR2 LIPH TMPRSS11E TNFAIP2 TFF1 ALOX5 ERO1A NET1 MUC16 CX3CL1 ZNF750 CA2 PLIN3 PARP4 TTC6 CLDN7 PRSS22 TJP3 AGR3 DEFB1 SH3BP2 SYTL4 LURAP1L CLDN3 VTCN1 GJB3 NEBL FOXA1 ABHD11 FGD3 TRPM4
Column: ncomms7351-s3.xlsx-UP_in_luminal_vs_myo-Ensembl_ID
Caption: Supplementary Data 2Cell-type specific genes. Genes that are UP (DOWN) regulated in luminal epithelilal vs myo epithelilal commonly in three comparisons for RM080, RM035 and RM084. Gene lists are based on an FDR = 0.015 threshold with a minimal RPKM > 0.005 and minimal read count per gene > 25

Genes (180): TARS2 RP1 SOS1 PRDX1 MRPS34 MMP13 BGN PCBP4 PHLPP1 HLA-G PRICKLE3 TMSB4X METTL2A CEACAM4 DPF1 ACTR5 PTPRD ZNF707 GRAMD1A CLN5 NAT10 KIDINS220 EPB41L5 FCRL3 ETFA TPGS1 MTAP ALG2 PIK3CB UBA3 BSX ELOVL5 PTPRT EID2B C16orf86 COX16 ZMIZ1 OR1I1 SPTB OR52H1 OGFR SLC12A5 ADAM28 TRPC6 MIMS2 OMD HEBP1 SRPX2 ILF3 VGF CYP2C18 CSNK2A1 CHRNA4 SLC7A7 SLC44A2 SYT17 ART4 FCMR DSC1 SPG11 MS4A4A TCAF2 KIFBP CFAP20DC ZNRD2 EPDR1 MS4A6E LCTL RAB13 SGCG HADH CAMK2N2 GRB10 LDLRAP1 CUL4A TMEM92 TEPSIN CYP4A22 SMPDL3A PTGES HES4 HEATR5A PLK3 FLYWCH2 ARHGAP25 HGSNAT THAP1 CBX6 FHL2 DOCK2 SAMD8 PAK1IP1 GHSR FAP CYP2F1 OSGIN2 SNX21 ITPKC GCSAM SERPINB11 HEY2 NEK6 PALMD ANXA9 TTC13 IGBP1 NR0B1 ZNF263 SGPP2 CASP8 ZFP36 HEMK1 DGKA RASAL1 FHDC1 INPP4A OR9Q2 NTN3 EIF2AK4 KCNJ1 ANKS6 NFKBID CHKB TMEM267 FGF18 ISG20L2 CBX8 NDUFS8 PRKD2 CHKA PKD2L2 TFF2 ARHGDIA ACCS FZR1 PRRX1 CPT1A RTN3 KRT19 LIN7A KCNMA1 HRC TRPC1 ZNF677 LCE3B ESCO2 FSCB COP1 ANKRD22 MED30 SCGB1D2 RPL9 PDE1A NIPAL4 PARK7 ZNF423 PBXIP1 OSBPL1A BRAF ANKRD20A1 HMGN4 NPFFR1 MAP1S CD101 CHD5 ADAMTS2 OGFOD1 DVL2 AGXT2 CCDC90B UNC13C AGBL2 ACTG1 EIF4ENIF1 XAGE1B GALP ZNF83 PARD3 IL36G STRBP
Column: ncomms7351-s3.xlsx-UP_in_luminal_vs_myo-HUGO_Name

Genes (254): SYNE1 CD70 TMTC1 ZNF503 DLL1 ITGA11 GPNMB EDIL3 SNAI2 CLMP VGLL3 PTPRT TOX TPST1 THY1 NEXN FOXC2 WNT5B LTBP2 SLCO2A1 OXTR MAOB ARHGAP20 FGF1 AXL MPP2 MMP2 MMP10 NRG1 UNC5C EFEMP1 NDN PKNOX2 SCN4B SETBP1 DZIP1L CAVIN2 CADM3 COL17A1 KLHL13 ADAMTS1 IL1B ADTRP CDH13 NOTCH4 DKK3 ATP8B2 MMP1 FHL1 HAS3 DSCAM MXRA5 RSPO3 MYH11 RARB WNT2 AMIGO2 LAMA1 GPR176 MEDAG TNS4 LIMS2 DST TAGLN TMEM178A ADAMTS2 ARL13B CDH4 RBMS3 COL11A1 CCND2 AMOTL1 GHR FEZ1 TWIST2 DACT2 PDPN CYP26A1 PLD5 LAYN FLRT2 DRAXIN PDGFRB NUDT11 LHFPL6 PALM2AKAP2 TP63 AKR1B1 NGFR SCG5 HYCC1 ERG LAMA3 B4GALNT1 SCN3A ARK2C TRIM9 KIRREL1 TENM2 DSC3 TUBB2B COL6A3 MYLK PLS3 CXCL14 BICC1 COL4A2 SEMA3D FHOD3 NEFM SOBP CLIP3 SRPX CORO2B B3GALT1 IL17RD COL14A1 DLK2 TDRD10 TIMP3 FMOD ACTG2 SPARC COL8A2 RYR3 FRMD6 IGFBP6 TCEAL5 A2M BEX1 SEMA3C AEBP1 ARHGAP24 NTF3 CDO1 SAMD5 SEMA5A SCARF2 PHF21B THSD1 TCEAL2 SPP1 OSR1 TRPC6 CRISPLD1 CALML3 CACNA1G ARHGAP25 LRP4 POSTN NID1 ITM2A MRGPRX3 ARSI RYR1 BMP7 IGFBP2 KRT14 BMP5 AJAP1 PPP1R14A ANGPTL2 ISM1 LRCH2 GPC1 LMOD1 PKD2 CNN1 KCNMB1 GAS6 SERPINE1 FST DOCK10 BNC1 MAT1A EGFLAM KCNK17 SERPINH1 RASIP1 GYPC WIF1 QRFPR IRX4 EMILIN1 PCYT1B HGF BRINP1 GAS1 MMP3 HEG1 GEM MAMDC2 NUDT10 ITGA1 TGFB1I1 JAM2 SV2A GJA1 TPM2 FLNC TSHZ3 GALNT10 TCEAL7 KCNT2 LRFN5 EPDR1 RNASE7 EHD3 SULF1 IL1A NRP2 ARAP3 SLC27A6 APOE HAPLN4 JAM3 TRNP1 ARC SMYD1 NAP1L2 ABCB1 CACNA1C NTNG2 IFNE GRP MSRB3 MRGPRF SH2D5 TSHZ2 CD200 IKBIP SVEP1 COL4A1 EDNRB RAB39A TEX101 AFAP1L2 ACTA2 ADAMTS5 JPH2 PTGS2 MME TMEM237 CPNE8 MGARP MRC2 DPYSL4 RASSF9 PRRX1 PAMR1 ST8SIA2 CDH11 CAV1 FAM169A
Column: ncomms7351-s3.xlsx-DOWN_in_luminal_vs_myo-Ensembl_ID

Genes (235): SPEN BCL9 CFAP46 H2BW2 EYA4 ZFTRAF1 TP53BP2 BRI3BP VAC14 LACTB CASTOR2 CAV2 WSCD1 GPR176 KRT33B TBX22 ADAMTS1 NUDT15 ATP2C2 ATG4C SUSD5 FREM1 ZNF584 RIT2 SIN3A FXYD6 IMMP2L TLR2 RAB8B CD74 BUD13 GADD45G ARHGAP26 UNC50 MINPP1 SLC2A8 EYA3 PTPN18 PRH2 IL22RA2 P2RY10 AKR7A3 TP53RK FOXO6 TEX19 MAP4K5 SLCO5A1 JKAMP RBMS1 SYN2 SERTM1 APIP ABCG2 CLDN2 ERGIC1 NDRG2 CDC25B DLG5 DSG1 KCNJ15 FASTKD2 GEMIN6 ZNF428 NPY OR5AC2 RAB36 LRRC37A MRPL39 IGSF9 PPDPF CHST9 NARS1 TRRAP C8B KRT76 TENM2 M6PR DRAXIN PRKCSH CPNE5 TMX1 TMEM101 MYADM UNC45A CHST3 TMCO5A CDHR4 ZNF730 PPP2CA POFUT2 AKR1D1 NUS1 FUBP1 SCN5A RCSD1 IGF2BP3 DCP1B ANKRD13D UBE2L3 MTMR1 CYB5R4 CLCN6 CETP ERICH1 CEP89 TTL C5orf52 MMP23B PTPRG TMCO6 SLC45A2 ZNF213 ACTL6B CD5L SLC6A12 DNAAF8 PCF11 ACOT2 GABPA ZNF565 LDLRAD3 CATSPERT DNAJB9 RIMBP2 NPFFR2 CBX4 CMTM2 OR5K3 DHRS12 CPLX2 R3HCC1L PGLYRP4 PRKAG2 ATF7IP2 ZNF283 NME8 OR1L6 ZNF766 CHEK1 OLFM3 S1PR2 SLC38A4 ARL8A PRKAG3 TRPC4 ITGAX SACK1E C1orf53 PYDC1 RASSF9 SH2D1B TGFA SPRYD3 SPATA20 PAGE4 NECTIN2 DEFB132 SAYSD1 WDR35 ARB2A PAX3 DCST1 COXFA4L3 ARPC5 GTSE1 CACUL1 TLL2 SYT13 AKR1C2 UBL7 FSTL1 MAN2A2 UGGT1 GGACT RNF217 WDR55 TENM4 ODAD2 PIGS USP11 GNAQ CBFA2T2 DONSON OR10G7 PHETA2 EPB41L4A DENND4B TBC1D4 TEX13A FEN1 HMGA2 NRIP2 DYNC1LI1 TARS1 TOGARAM1 LUZP4 RIPK1 WDR75 PPY IL6ST LSM5 ZNF846 LYPLA1 TSPAN31 LIPG ARHGEF15 PLAAT2 MBTPS1 CYP2S1 TMEM254 CMYA5 TENT4A MAN2A1 DTNA CEP85L IQCK GPD1L ZNF587 KIF21A OR2D3 C9orf43 TMEM225 TBCE SLC3A1 TMEM71 CSTF1 LCE1A TRIM52 AKAP12 INO80E PDZD8 TAGLN TMEM25 PYGL FUNDC1
Column: ncomms7351-s3.xlsx-DOWN_in_luminal_vs_myo-HUGO_Name

Genes (6): SMARCC2 SMARCD3 ACTL6A SMARCA4 INSR ARID1A
Column: ncomms7351.pdf-68-SMARCD1

Genes (28): PRPF31 PRPF6 DDX42 U2AF2 SNRPC PRPF3 SNU13 DDX23 U2AF1 PRPF4 SNRNP27 SNRPA SF3B2 SRSF11 CD2BP2 SNRNP200 SNRPA1 EFTUD2 SF3A3 USP39 SF3B5 SNRPB2 SF3B3 PPIH SNRNP70 SART1 PRPF8 SF3A2
Column: ncomms7351.pdf-68-SNRNP40

Genes (8): TFCP2L1 WFDC2 EGF FGD3 RAB11FIP1 SLC44A4 TCIRG1 IDH2
Column: ncomms7351.pdf-69-Unnamed_2

Genes (7): MEDAG MISP SLC52A3 LIMCH1 SEMA3E S100A9 NEBL
Column: ncomms7351.pdf-69-Unnamed_3

Genes (6): KRT19 VTCN1 SLPI SCCPDH AZGP1 ERBB3
Column: ncomms7351.pdf-69-Unnamed_4

Genes (9): KRT23 TMPRSS13 LIPH LURAP1L INHBB EHF CLDN7 GATA3 TMPRSS2
Column: ncomms7351.pdf-69-Unnamed_5

Genes (8): MS4A7 MACC1 DHCR24 ABHD11 FBP1 KRT80 MLPH SRD5A3
Column: ncomms7351.pdf-69-BATF

Genes (5): RBMS3 IGFBP6 EGR1 LRP4 PPP1R14A
Column: ncomms7351.pdf-69-Unnamed_6

Genes (5): GPC1 EMILIN1 CX3CL1 PARP4 KRT18
Column: ncomms7351.pdf-69-Unnamed_7

Genes (1091): PTPRN2 MPL PDE11A VSIG1 COLGALT2 CARNS1 DNAJC5G PCDH9 HORMAD2 IL13RA2 MMP9 SEC14L5 GOLGA8J CPNE5 CCDC169 PNPLA5 SUSD5 LAPTM5 LRRC43 UMODL1 LVRN FAM178B CCDC150 BTBD16 F5 RNASET2 EMILIN3 CATSPERD E2F8 CALCB HTRA4 SLC16A12 NAPSA KCNH2 MED12L ZNF215 SPAG6 CACNG7 MEIS1 LY6G6F-LY6G6D CRHR1 DISP3 NRG4 PPFIA2 PANK1 MEI1 ITGAE KLHL10 FPGT-TNNI3K PDIA2 TMEM255A UTS2B COLEC11 DFFB ZNF365 CELA1 CEACAM21 SLC14A1 BEST3 KIAA0319 GRIK4 COL4A4 GNAO1 LUZP2 SLC4A4 BLM DYNC1I1 IL5 CECR2 SLC28A1 KCNE1 CAPN9 SLC22A16 XXYLT1 SFTPA2 CSRNP3 CYP3A4 SLA2 CDH16 MYOCD TMC7 SLC7A4 ZNF541 PTPN5 OSBP2 CACNA1H SCUBE3 ADGRF5 SOX6 FAM13C GALNT16 LDB3 DGKI MCF2 MYO1A CACNA1A LRRIQ1 INHA CCDC15 NFE2 TLR6 VIL1 RUMY2 LAMA2 ZSCAN5C MAP4K1 RIPPLY3 SNX31 REM1 AHNAK2 WDR88 NPHS1 KCTD19 RDH12 GOLGA6D IKZF3 CPA2 BTLA TEKT4 NOL4 CYP17A1 DMC1 TXK FRAS1 TENM1 LAX1 TAS1R2 ADAMTS16 SCN5A GABRG3 ANO7 NTRK1 SCIN MYCBPAP DNAH6 DYSF GARNL3 RIIAD1 C10orf105 KIAA0408 DENND1C SPC25 F2 HIGD2B PTPRR HOXB3 TBX21 MMP11 CATSPERT AMHR2 DNAH10 DMRTA2 SYT5 ALK ACOT11 STX1B GYS2 KLRK1 DLG2 AMY1C KEL JAKMIP3 ACP7 GRIA3 GOLGA8M ESCO2 GLI1 KHDC1 RLBP1 CASKIN1 KLHL32 STK32B CDH22 NRXN3 CARMIL2 CENPK ADCY5 GNAT1 NR5A1 FAP TMEM151B HORMAD1 ROPN1 POTEJ LYLDT1 ACAP1 SPINK5 TEKT3 CLIC5 CFAP77 CNIH3 LPAR5 PDZD7 PRDM14 CFAP65 BHMT2 NGEF COL20A1 KCNAB2 MGAT5B BTNL9 PRG4 IQGAP3 KRT85 KRT20 GOLGA8Q FSD2 CHGA GAGE10 CDHR4 PRSS36 IL16 SAMD15 IL18RAP ANKRD35 FOXM1 KIF26B SMC1B LY6G6F CAPN11 SLC15A2 C1orf167 TMOD4 TCAF2 HEPHL1 GABRR1 CLSPN AGBL3 KIF4A FOXR1 OSBPL10 PWWP3B C21orf58 ENPEP IL2RB DEPDC4 LSP1 FGD2 ADAMTSL3 ARHGAP6 FYB1 TTK MAST3 COL21A1 EXO1 NCAN TRPM6 CITED1 CDHR5 OPRK1 FBLN2 TAFA2 AGBL2 DNAH17 SPATA9 CASP5 PXDNL NDUFC1 KCNH4 PGM5 PDE7B PLD4 FHAD1 TEX12 DNAH9 PRR16 MCOLN2 XKR9 NLRC3 TMEM232 RERGL MYO15A ERFE SLC14A2 RNF151 CDH23 CHRM3 SELENOV KIAA0825 PGA3 DNAJC22 DDIAS KRT32 CRMP1 SP140 APCDD1L KRT13 CELF5 GAD1 GLI2 DEPDC1B SPATA32 PAX6 PTPRN FIBCD1 TTLL9 CASQ1 MMEL1 ZFPM2 ADAM11 HMCN2 CAMKV KLK13 SYN1 VSTM4 DQX1 RASSF2 MPZ C6orf58 PHACTR1 FAM78A CIT MYOM2 SSC4D COL23A1 SAMD13 STMN4 CNR2 MUC12 SPATA22 DCST1 CFAP144 UBASH3A LCT KRT33A AANAT ASAH2 MOBP RIMS1 HRC VSIG10 IHO1 STK31 SCN11A DIO1 CLDN2 CR1L CLDN14 ADGRG3 GRIN2D MAP3K7CL DNAH14 FRMD7 SLC6A11 FRS3 PKLR SLC25A48 ASIC4 CMPK2 KRT37 NEURL1 ABCG2 ATP1A2 PDE2A CCDC13 PPARGC1A M1AP FAM149A ENO4 PIK3AP1 RHCE CD72 FCAMR NEB BFSP1 SLC5A11 KCNJ8 GAL3ST1 HSD17B3 NYX DNAH12 ALOX12B TGM4 WDR62 MYO16 KIF6 DLGAP3 EFHC2 COL15A1 FLVCR2 WNT10A SLC11A1 NT5DC4 QTMAN EVPLL POTEE RBM20 SGCD LRMDA SLAMF8 DOCK2 IRF5 EMID1 NINJ2 GOLGA6C OSCAR ART3 AURKB ZEB1 GOLGA6A TNNC1 COL28A1 COL1A1 NPAS3 SHBG NIBAN3 C11orf65 TOGARAM2 ATP1A4 OR51I1 TEX35 PNMT OVOL3 CATSPER4 CENPE DLGAP1 CAGE1 MAJIN ITIH2 RGS4 YIPF7 PLCXD2 DLGAP5 PTGIS GIMAP2 STPG2 MYLK3 CGB8 AMY1B SLCO4C1 TBX4 CKAP2L DPP6 LTK FANCD2OS LGALS9C CPNE9 TRPC4 AXDND1 NR1I2 ST3GAL5 NPNT FTCD RSPH14 NUP210L HOXB5 PON1 MAPK10 DNAH2 SIM2 HRH1 SLC4A8 SRRM3 MAMSTR KIAA2012 MAP3K15 PRELID2 ASB4 DNAI7 PFKFB1 SEC16B TTC16 RAD21L1 ADGRL3 GLB1L3 CDH15 TICRR CEACAM8 PAX8 COL9A3 IGDCC4 RUNDC3B STARD9 GLP1R ARSL RENBP MYO1H MATK NCF2 GABRB3 AKNAD1 USHBP1 ADGRG2 OTX1 CDC20B PCLAF TET1 ANXA9 SLC26A3 SPOCK2 EPM2A ABCG8 PLXDC1 GPR78 PRTG SV2C KRT12 MFAP3L SH2D2A CACNA2D3 STKLD1 FBLN7 PPP1R1C IGFN1 TCERG1L MAST1 GALNT9 TTLL10 CATIP C1QTNF6 GOLGA8K CHRFAM7A ROPN1B PTGER3 TGM3 PERM1 BCL2L14 IFI27 FSD1 VWA3A PALM3 PLA2G4E PMFBP1 NDC80 DNAJB13 PLXNA4 IMPG2 ENTREP2 CFAP20DC ANKRD24 CRYBG2 MACROD2 TULP1 TDRD5 CCDC158 P4HA3 CACNA1B PLAC8 ASB11 SCN8A CHN1 ITIH3 FER1L6 MAN1C1 CDC25C EPSTI1 UNC13A GATA2 WDR49 BCL11A MADCAM1 LRRC28 DOC2A IGF2BP3 GARIN2 KNL1 CATSPERE MPP4 RFX8 TP53TG3C NHSL2 GCGR CRYGN CELA2A STAMBPL1 NWD1 HPD LIPJ CACNA2D2 ZNF491 POMC MEIOC ADCY10 CYP46A1 PLCB2 BCL11B PROC SLC25A47 COL4A3 PDZD4 DCDC1 SHH ENPP6 CCDC7 AQP4 PTCRA EFHB MEF2C PPP2R2C KIF18B ABCA4 ADAM19 NECAB2 ITPKA GBP6 PLA2G7 TRPV2 ATRNL1 SLC9B1 DNASE1L3 RSPH10B2 PBK PTGS1 CC2D2B PALD1 LRAT CDK1 ZSCAN1 LST1 CFAP61 MYO3A CFAP92 RMI2 CYP2C8 EXTL1 KLHL33 DOCK3 ASB9 CCDC171 SLC39A12 CD34 PTPN20 ITLN2 DCLK1 ERICH6 AOAH PCOLCE2 EMILIN2 PRSS55 TPTE2 TCP11 ATP12A PPP1R36 AMY1A ADGRV1 GOLGA8N SOX30 DNAH11 HCN4 CSMD2 ZNF707 MDGA1 CD247 STARD8 ERC2 CDHR2 CRYM AGXT2 RSPH10B SPTB CUBN ITGAL EXD1 ODAD3 CNTLN ALOX15 SLC9C1 MUC3A ESR2 KCNK9 CD22 ZBTB20 MPPED2 AGRP GALNT8 SLC34A3 CNBD2 CABP7 FOXP2 ARHGAP9 PLA2G4F FBN2 RGS6 SAXO5 CDKL1 EFCAB8 ACVRL1 LAMP5 LMAN1L SLFN12L SHC3 CHD5 PRR35 SUGCT F12 PDE1B ACR DENND2A ETV2 KIRREL2 PRKN ALDH1L1 MELK PPFIA4 CFAP54 SYT1 DMGDH RET RIPPLY1 ANKRD2 IPCEF1 TREML1 IKZF1 ECT2L GBP7 MYBL2 MCF2L2 CACNA1F SLC30A3 ROBO4 PRG3 EFCAB5 TPRG1 POFUT3 RIPOR3 EFR3B IGSF5 LRRIQ4 DNAI3 MYL3 PADI1 DNAH7 SHISA6 CDHR1 HYDIN EPHA10 PSTPIP1 BCAN CNDP1 ELN TSACC BUB1 IFI44L CAPN14 TRPM3 MYH15 SOHLH2 ZC3H11D CCDC83 C16orf96 RPGRIP1 ZHX3 KCNK2 SLC13A5 MYCN CHSY3 CD4 KCNIP2 MEIOB FNDC5 CR2 SLC9A2 PIP5K1B CEMIP TAC3 TMEM239 KCNS1 PRDM5 RGS3 VWA3B UPP2 C10orf67 AFF3 KRT34 PLA1A WDR93 TEKT1 LRRK2 UNC79 VWF RNF157 CFAP57 STPG4 DLEC1 GSG1 ELOVL2 EBF1 TG AKAP14 TRIM31 ABCC11 CHRNA9 ABCC9 LRRC2 SEC14L6 ZDHHC19 GRAP PDE4D TMC8 CLEC18B STON1-GTF2A1L PRR5L ABLIM2 SLC26A8 MYRFL IFI27L1 SDR42E2 EBF2 TNNI1 DLL3 MMP13 ADGRD1 GUCY2C ARHGDIG MCMDC2 PLPP4 ATP8A1 BMPER CCDC30 MSH4 CYP27C1 F10 BNIP5 SLIT1 MYO7A FBXO24 SLC6A12 KBTBD12 CPVL PRKG2 PPEF2 DAB1 CCDC169-SOHLH2 TOX2 ARHGAP28 CAPS2 MYO1F SCN4A CYP3A43 S100A5 LRRC20 ST6GALNAC1 CCNI2 SCAI WEE2 ASPA TEK KY ARHGAP22 JAML SH3GL3 ALKAL1 ZBP1 GARIN5B SYT14 ABCA13 RASGRF1 IGSF22 STAB1 AIFM3 CKMT2 ADAMTSL5 SLC4A10 EML1 USP6 A2ML1 NR2E1 RASGRF2 PTPRB PLSCR2 CD36 SLC6A13 GAB3 HSD17B6 PLEKHB1 ANO5 NCKAP5 ZNF573 GUCA1A ACSM1 DAPL1 LMTK1 ENPP2 ZNF385B ADAM28 TNFSF13B EBF3 LPO ATP1A3 PKD2L1 DRD2 FREM2 SPMIP8 CXorf65 DNM3 PAGE2B CEP128 PNCK BCL6B SLC25A31 INHBE MMP20 CAMK2B SLC26A5 KCNAB1 ASPM IQCF1 STAG3 TMEM229B GLIPR1L2 KLRC1 L1CAM MEIG1 TNNI3K ENTPD1 PSORS1C1 ACTN2 PLB1 VOPP1 HOXD10 EQTN SNCAIP WDR38 ACACB NTNG1 CLCN1 TDRD1 STEAP1B VEPH1 ADAM22 VTN SPTBN4 HAS1 CPZ PACRG GALNT12 CCDC148 ALDH1A2 OTOA RELN LYPLAL1 TTC23L ANKRD34B CYP11A1 SPATA7 LCK CD226 ZNF695 GPR143 TBX1 SLC17A7 TPH2 SLC16A10 SFTPD TSPAN18 PXT1 CDHR3 GFI1 SIX1 GFOD1 TMPRSS6 DIAPH3 GIMAP8 FAM86B1 GRIN3B GUCY2D CLGN SPATA17 CXorf58 MUC13 SLC38A8 PIPOX CD79B MKI67 HHAT ZFHX4 FAM81A FEZF1 ISM2 ADGRF3 GPLD1 DPF1 ESRRG GPR137C VAV1 ADGRF4 TMEM255B KCNK4 WIPF1 REN NECTIN3 DRC7 FAM228A PI16 SMTNL2 SPON2 GOLGA8R TRABD2A NMNAT2 PKMYT1 MCCD1 TTPA SYT15 CPA5 NRG2 P2RX5 TMEM82 IQCJ FKBP6 PHYHIP ANO2 KIF21B P2RY6 PRDM16 ACSBG2 ATP6V0A4 CHODL MTTP HRK RGS11 SLC47A2 GSDME PCSK9 CACNA1I LRP1B PKD1L1 PTPN22 ZPLD1 DPF3 TRIM55 HK3 SH2D4B ANKRD7 THBS4 ZC3H12D C1QTNF9 TMPRSS9 TTC34 KLHL3 SLC9A9 ABCC6 NID2 SLC23A1 LEFTY1 KCNN3 MTCL3 HECW2 ATP13A4 PLXNC1 RAG1 ESPNL AGAP2 NEK5 RAD51B SLC25A41 CD6 TMEM95 KRT79 TBXAS1 RAP1GAP CCNB3 TYROBP OTOGL KRT39 TTC9B GRIN2C KRT4 OIT3 CPB2 MECOM FAM228B CNGB1 BANF2 ZNF726 GRID2IP SLC4A9 BCO1 EMCN KHDC1L TRIM50 RASGRP2 SH2D3C PDE3A THPO DRC1 TLL1 KCNS3 HHATL SSC5D FLT1 RBM24 CCDC3 PTGFR CLCNKB HAVCR1 MCTP1 KIF25 CLCNKA ERCC6L ZSCAN31 MUC4
Column: ncomms7351-s4.xlsx-myo_vs_lum-ID
Caption: Supplementary Data 3List of cell type-specific isoforms identified by RNA-seq analysis. Tab 1 is the summary of No. of isoforms identified and validated with junctions. Tab 2 is the summary of No. of isoforms between luminal and myoepithelial across three individuals. Tabs 3-8 list gene isoforms identified between pairwise comparisons between different cell types

Genes (1089): LRP1B PCDH9 PIP5K1B ZNF491 FAM13C CLCNKB PDE1B MCMDC2 RGS4 PERM1 PTGS1 COL28A1 CFAP57 PTGFR CLDN2 NR2E1 SMC1B IKZF1 GOLGA6C ZBTB20 MMP11 TGM4 DAPL1 DNAJB13 ABCA13 PLCB2 LRRC2 TDRD1 EMCN PGM5 FAM149A P4HA3 ACVRL1 DLGAP5 C10orf67 BNIP5 KCNJ8 IGDCC4 BCL11B ARHGAP6 CATSPERE YIPF7 FANCD2OS TEKT3 CCDC150 IL16 CYP2C8 SLC15A2 GARIN5B NOL4 LRRC28 DAB1 SNX31 GALNT16 DRC1 CATSPERT CAPN11 NEK5 ANKRD35 CCDC15 CPNE9 MTTP BCL11A DMC1 C1QTNF9 CCDC158 STEAP1B KIAA0408 STPG4 DIAPH3 SCUBE3 MYOM2 IFI27 MMP13 PLA2G4E MMP9 CD79B RLBP1 CRYGN SH2D2A INHBE MCOLN2 PKLR KIF21B DMGDH ATP1A3 CSMD2 NT5DC4 RAD21L1 SCN8A KCNS1 ACTN2 GABRB3 MAMSTR RENBP KLHL10 TTLL9 CHGA CDC25C NAPSA KRT39 KLHL33 FER1L6 F5 MYOCD NGEF PCLAF ADGRL3 SYT5 PAGE2B GABRG3 SNCAIP F10 CATSPERD UNC13A CFAP61 OTOA FEZF1 PPP2R2C LAX1 CFAP92 CRMP1 GRIN3B MTCL3 MAST3 THBS4 DLG2 SLC6A11 DNAH11 ADGRF4 QTMAN KCNS3 TNFSF13B CDHR1 SLC13A5 CDHR2 RAP1GAP TMEM255B ADAM28 TTPA PLPP4 ESR2 CPVL PDZD4 CITED1 DLGAP1 RNF157 SH3GL3 ZNF541 KBTBD12 CD247 RPGRIP1 KCTD19 SPOCK2 NHSL2 RBM20 TYROBP HORMAD2 CHSY3 ZEB1 CENPK HECW2 BTBD16 CLSPN TXK TEKT4 SLC30A3 RSPH14 ANKRD2 PSORS1C1 PXT1 POMC PRR35 DOC2A RASSF2 VEPH1 NYX LPAR5 EFR3B TMEM82 CHODL NIBAN3 F2 PRG4 PADI1 PKD1L1 IRF5 TBX21 TCERG1L CR1L CYP11A1 MYO1H VWA3B MOBP MAPK10 CENPE CCDC13 TDRD5 ASAH2B RSPH10B2 GRID2IP ENTREP2 VWF EMILIN2 PMFBP1 DISP3 CCDC83 KRT34 FAP RGS6 MDGA1 AANAT MEF2C PAX6 MAN1C1 KCNH2 AKAP14 UNC79 LIPJ PPFIA4 SLC4A10 SPINK5 DPP6 PAX8 RELN CSRNP3 KRT12 PLB1 PXDNL NFE2 CCDC148 ABCG2 ARSL M1AP MEI1 DNAH10 CYP17A1 KIF25 CFAP77 DNM3 BCL2L14 CD6 TEKT1 C10orf105 DFFB GCGR SHC3 HPD TMPRSS6 STKLD1 AOAH FRMD7 TENM1 FSD1 FBN2 FYB1 CPA5 CCNI2 TMOD4 LRRC43 MACROD2 SV2C SPMIP8 KCNK9 ENTPD1 CFAP20DC CAPS2 IQCF1 ADAMTSL3 PALD1 C1QTNF6 PNCK HAVCR1 IKZF3 ROPN1 KIF26B SEC14L5 FAM228A FAM86B1 CNBD2 C16orf96 LCK POTEJ TRABD2A PLD4 KCNK2 GAB3 PLEKHB1 EFHC2 ERC2 FXYD1 WEE2 PPP1R1C ANKRD34B PNPLA5 SOX6 HSD17B3 ZPLD1 PRDM5 HOXB5 STON1-GTF2A1L ZBP1 NUP210L MAST1 RUNDC3B SH2D4B GFOD1 SLC9C1 GFI1 SIX1 SCIN ODAD3 GRIA3 FCAMR FRS3 COL23A1 DYSF MADCAM1 ACSM1 KIAA0319 LGALS9C PRR5L DNAH7 CELF5 DEPDC1B CIT GLI1 TMEM255A TRPM6 DDIAS CLCNKA PLA1A ALDH1A2 KCNAB2 MEIS1 COL21A1 SH2D3C FLT1 FPGT-TNNI3K ABCA4 TAFA2 RGS11 KLK13 LMAN1L BTNL9 BCAN INHA GNAT1 LTK MEIOC ZNF726 UHRF1 ELOVL2 SFTPD CAMK2B DIO1 FBXO24 SLC9A9 ZNF215 MFAP3L PCOLCE2 HOXB3 AHNAK2 KIRREL2 ASPA PDE11A NTNG1 MUC13 F12 NINJ2 MYO15A ENO4 MELK PPP1R36 TEX12 LCT AQP4 HK3 STPG2 EFHB VAV1 POFUT3 FOXP2 MYBL2 TBX1 RGS3 SPATA9 PIK3AP1 GPR78 CATIP SP140 DLL3 SAMD15 CEMIP NID2 DYNC1I1 SEBOX GALNT9 DNAI3 RMI2 DCDC1 AFF3 BUB1 PTGIS CDHR5 RASGRF2 GIMAP8 ATP12A TRPV2 L1CAM RIMS1 HAS1 MYCBPAP CACNA1H DEPDC4 ADAMTSL5 TEK PFKFB1 SLC38A8 RUMY2 PLXDC1 SPATA32 RFX8 MYCN GAD1 DNAH17 TPTE PRELID2 GUCY2D EBF2 ALOX12B PLAC8 FAM81A ALOX15 TG E2F8 SLA2 ADGRV1 SLC23A1 MYO7A SLC34A3 AKNAD1 CD72 TERB1 PPARGC1A NCAN ENPP6 ASB9 NR5A1 IMPG2 GRIN2D CNR2 LRMDA SLC5A11 KIF4A BHMT2 FAM78A ATRNL1 TREML1 WDR38 ESPNL ZNF695 KLRK1 SLC26A5 XKR9 GSG1 LST1 EQTN BEST3 DOCK2 CABP7 PDZD7 ASPM AMHR2 TP53TG3B CACNA2D3 ATP1A2 CMPK2 NRXN3 CCDC171 TLR6 RNF151 ERICH6 CPA2 TTLL10 COL15A1 CDC20B ANO2 ITPKA FTCD FHAD1 SHISA6 SUGCT CACNA1F LYPLAL1 KIF18B PLA2G7 TTC9B GUCA1A CCDC3 PPFIA2 KRT85 ZDHHC19 GLI2 ZSCAN1 CNIH3 CCDC169-SOHLH2 P2RY6 S100A5 TRIM50 LRRIQ4 PCSK9 WDR62 ACSBG2 MEIG1 PLCXD2 LOC102724197 GABRR1 PWWP3B ESCO2 SAMD13 CFAP144 CHRNA9 SGCD SUSD5 KRT20 SPIB HTRA4 PTPN5 GOLGA6D IGSF22 ATP8A1 CDK1 FAM178B MUC3A KLRC1 CCDC39 RET MPL ELN ERFE LEFTY1 TTC16 HOXD10 PRKG2 USHBP1 PON1 GLP1R SRRM3 FKBP6 HRH1 MEIOB TTK IQGAP3 CHN1 SLC26A8 EMILIN3 SDR42E2 UTS2B MGAT5B DNAH6 SLC14A1 DNAJC5G LRAT SLC16A12 HORMAD1 CKMT2 COLGALT2 BCL6B PDE4D STK31 CGB1 OTX1 SPAG6 EFCAB5 CACNG7 ALKAL1 FIBCD1 AGBL2 AGAP2 HHAT PTPRR ARHGAP22 CPNE5 TCP11 HCN4 SOHLH2 STAB1 LAMP5 DNAH14 MYLK3 ECT2L CD36 MAJIN MPPED2 DPF3 DNAH12 SPATA7 PLXNA4 RHCE RERGL COL4A3 SLC47A2 RSPH10B CPZ IHO1 LRRC20 PSTPIP1 ZNF707 CHRM3 SLC9B1 VSIG10 MCF2L2 WDR88 PKMYT1 ACAP1 KRT79 STAG3 ASIC4 SYT15 FGD2 DCST1 LYLDT1 IGSF5 ANXA9 TTC23L ACR SLC17A7 DRC7 CCDC169 ABCC11 PTPN20 CDH15 EFCAB8 KCNK4 SHH RIPPLY3 CACNA2D2 GNAO1 CDHR3 MYO3A PHYHIP BANF2 PRKN DCLK1 KCNE1 TMC7 CR2 OTOGL CNTLN LDB3 ARHGAP28 SLC25A48 NECTIN3 EPM2A MAP3K15 SYT1 KRT37 GLB1L3 GYS2 CELA2A PTCRA PDE3A TICRR OSBP2 CATSPER4 CC2D2B NWD1 AMY1A NRG2 STARD9 ABCC9 SSC4D TRPC4 CD34 ST6GALNAC1 ZNF573 KHDC1 FBLN7 NR2E3 MUC4 OSBPL10 LMTK1 SPATA22 CYP46A1 KCNIP2 CFAP54 CAPN14 PBK BLM CEP128 CASP5 TMPRSS9 CLIC5 TET1 SMTNL2 TMEM239 PTPRN UPP2 ACACB EXD1 EMID1 CCNB3 CARNS1 GIMAP2 TRPM3 SYN1 TAS1R2 IL2RB MYRFL AMY1C RAD51B LRRK2 PI16 COL4A4 ADGRG3 STAMBPL1 MPZ TPTE2 KIAA0825 COL20A1 NRG4 SLC25A31 ANKRD24 IQCJ RIIAD1 GLIPR1L2 PDIA2 PRSS50 GOLGA8J SLC6A12 ZC3H11D GGTLC3 ART3 ADGRG2 SCN4A PLSCR2 MMEL1 OSCAR ABCG8 MECOM EPSTI1 GPR179 PTPN22 DENND2A KRT4 CDH16 ROBO4 CAGE1 PLXNC1 CKAP2L ATP1A4 NEB CELA1 MATK FSD2 ZFHX4 DGKI CLDN14 SLC22A16 GPLD1 SEC14L6 CACNA1B TGM3 CACNA1I THPO CD4 FOXM1 GALNT12 DENND1C ITLN2 NDUFC1 CLGN GRIK4 PTPRN2 MCCD1 GARIN2 TAC3 RAG1 CRYM SLC14A2 CARMIL2 CDHR4 SFTPA2 LSP1 PGA3 VWA3A PTGER3 GAGE10 MPP4 PDE2A DQX1 TPRG1 CNGB1 IGF2BP3 ARHGAP9 GPR143 ANKRD7 C21orf58 SLC11A1 NR1I2 HHATL CYP27C1 C1orf167 MYO16 ZHX3 TMEM151B AGXT2 C11orf65 CLCN1 USP6 KLHL3 PNMT NCKAP5 KCNAB1 EVPLL ZSCAN5C MYO1A MCTP1 XXYLT1 RIPOR3 C6orf58 KCNH4 TRIM55 OR51I1 ATP13A4 SYT14 ZNF365 TSACC SOX30 RDH12 P2RX5 NECAB2 COL1A1 DNAH9 GBP6 GARNL3 SLFN12L CECR2 MAP4K1 DMRTC1 AMY1B TMC8 DLEC1 NMNAT2 WDR49 ETV2 ASB11 PPEF2 CD22 SIM2 ZFPM2 STK32B MMP20 PROC FREM2 PRDM16 ADAMTS16 MKI67 IPCEF1 TOX2 SCN11A MAP3K7CL PRSS55 IFI27L1 IL5 HRK CYP3A4 FOXR1 ADGRF3 ADGRF5 ZNF385B ITIH2 IFI44L TRIM31 LAMA2 GRIN2C TTC34 KIF6 PHACTR1 CNDP1 SLC25A47 CPB2 VSIG1 OIT3 CFAP65 TULP1 CCDC7 CASKIN1 LAPTM5 JAML GUCY2C TOGARAM2 REM1 DNAH2 GOLGA6A DRD2 SLC25A41 PDE7B SPON2 SLC39A12 KCNN3 PACRG HEPHL1 PRSS36 CAPN9 SCN5A TEX35 TNNC1 MYL3 GSDME CCDC30 MUC12 TMEM95 RASGRF1 DLGAP3 TSPAN18 DNASE1L3 EPHA10 CEACAM8 KRT13 CDH22 GBP7 FNDC5 TLL1 GRAP PKD2L1 SLC6A13 ESRRG SPATA17 IL18RAP EBF3 TCEAL6 PRG3 ASAH2 CXorf65 MSH4 STARD8 PRDM14 ADGRD1 ALDH1L1 DPF1 CDKL1 SLIT1 EXTL1 MED12L HSD17B6 ERCC6L PRTG GALNT8 HIGD2B HRC LPO ROPN1B COL9A3 PALM3 NPNT SLC26A3 SPTBN4 AURKB TMEM232 PIPOX CALCB FRAS1 OPRK1 SLC16A10 CXorf58 VIL1 REN CASQ1 VOPP1 PLA2G4F BFSP1 ADCY5 MYH15 SCAI KEL SAXO5 AGBL3 TCAF2 ENPP2 ANO7 ALK CAMKV BCO1 SSC5D GPR137C PTPRB SPTB CYP3A43 CHRFAM7A STX1B ZSCAN31 ATP6V0A4 RIPPLY1 CHN2 NPHS1 LRRIQ1 KLHL32 DOCK3 IL13RA2 SLC9A2 ARHGDIG SLAMF8 CACNA1A ADAM19 NLRC3 WIPF1 WNT10A LUZP2 ADCY10 CUBN SLC7A4 JAKMIP3 STMN4 VSTM4 APCDD1L FBLN2 DMRTA2 AIFM3 HMCN2 SLC28A1 SLCO4C1 ABCC6 KRT33A HYDIN NCF2 BMPER ABLIM2 EML1 TMEM229B LY6G6F ADAM11 TBXAS1 SHBG KRT32 GAL3ST1 EXO1 NDC80 BTLA PANK1 CEACAM21 DNAJC22 ST3GAL5 DNAI7 ACOT11 IGFN1 CD226 PRR16 COLEC11 UBASH3A KNL1 RASGRP2 MYO1F RNASET2 SPC25 TNNI1 GATA2 SLC4A9 ITGAE SLC4A8 CRYBG2 AXDND1 SLC4A4 ITGAL ANO5 CLEC18B ADAM22 NPAS3 RBM24 ZC3H12D ENPEP UMODL1 CDH23 ISM2 EBF1 A2ML1 CHD5 CRHR1 TBX4 MCF2 AGRP NEURL1 ITIH3 TPH2 WDR93 ASB4 NTRK1 KY
Column: ncomms7351-s4.xlsx-myo_vs_lum-Name

Paper: PMC4346612 (part 1 of 4)
